Paper: PMC3460225
Gene lists read by software from the paper's tables and supplementary files (Rummagene). Names were converted to human gene symbols, whatever the organism studied; row order is not kept.

Column: gepi0035-0809.nxml--Unnamed_0
Caption: 6,142 cases and 7,403 controls were genotyped at 19 variants in established T2D loci (**Table I**)  Transethnic meta-analysis of five association studies of T2D at 19 variants in established susceptibility lociLocusNOTCH2THADAPPARGADAMTS9IGF2BP2WFS1CDKAL1JAZF1SLC30A8CDKN2A/BHHEXTCF7L2CDC123KCNQ1KCNJ11TSPAN8FTOHNF1B
Genes (17): ADAMTS9 CDC123 CDKAL1 FTO HHEX HNF1B IGF2BP2 JAZF1 KCNJ11 KCNQ1 NOTCH2 PPARG SLC30A8 TCF7L2 THADA TSPAN8 WFS1
